Gene lists read by software from the paper's tables and supplementary files (Rummagene). Names were converted to human gene symbols, whatever the organism studied; row order is not kept.

Genes (21): ADK, ADORA2A, CDK2, CTSL, ECE1, EGFR, F3, GAPDH, GBA1, JAK2, MAPK1, MGAM, MME, MMP1, MMP3, P2RY12, PDE5A, PDGFRB, SI, SLC5A1, SLC5A2
Column: 12872_2022_Article_2693.nxml--Nodes
Caption: Then we constructed the drug-target network, which was composed of **2**  Multiple centrality measures in the drug-target-disease network (top 21)HFpEFDapagliflozinCanagliflozinEmpagliflozinErtugliflozinSLC5A2SLC5A1ADKPDGFRBADORA2AGBAPDE5AF3CTSLEGFRGAPDHMMP3MMP1P2RY12JAK2MMEMAPK1ECE1CDK2MGAMSI

Paper: PMC9188076
